Paper: PMC11881636
Gene lists read by software from the paper's tables and supplementary files (Rummagene). Names were converted to human gene symbols, whatever the organism studied; row order is not kept.

Column: ALZ-21-e70025.nxml-TABLE_4-Gene_symbol; ALZ-21-e70025.nxml-TABLE_4-Gene_ID
Genes (41): SPECC1L, ZNF23, MRPS25, SMIM10L1, SIK2, RSU1, DCAF1, RNF34, RBM45, DCAF12, LETMD1, HADH, AMY2B, TUBGCP2, WDR1, MDP1, ZMPSTE24, SNRNP40, AZIN2, SFPQ, CBX5, ANAPC4, TAF1D, CDK5RAP1, MED1, DMAC1, PARL, CHCHD7, ELP2, LRRC39, CNPY2, UBAP1, RIGI, ITPA, FANCE, MCMBP, PLPP1, CCDC102B, GTF2H5, PDCD6, IGF1R

Column: ALZ-21-e70025.nxml-TABLE_5-Gene_symbol; ALZ-21-e70025.nxml-TABLE_5-Gene_ID
Genes (38): FGD5, APOD, HSPB2, ARHGAP17, PLEKHM2, LY6K, ST6GAL2, HOMER3, EFHD1, ITPRIP, AGBL4, TNS1, MID1IP1, SLCO3A1, KIF1C, CUEDC1, ESAM, RNF150, MFGE8, NXN, VAT1, MVB12B, HMBOX1, NOL4, ECE1, TCEA3, ANKRD40, TNFRSF11A, MICALL1, LLGL1, ARAP1, SCG3, TMCC2, CARHSP1, DLL4, NDE1, ARHGEF37, SAMD4A

Column: ALZ-21-e70025-s002.xlsx-supplementary_table_6-gene_id; ALZ-21-e70025-s002.xlsx-supplementary_table_6-gene_symbol
Genes (412): POGLUT3, PELI2, ADAM12, GBP2, GMNC, SLC4A11, SLC13A4, CD109, TJP2, DCAF1, HYAL2, CDK2, KANK2, LAMC1, FANCE, SMO, CALCOCO2, FOXC2, OLFML2A, CPQ, HTRA3, PPP1CC, SLC16A12, PGR, MARCO, DDIT4L, ANO6, SMAD1, PTTG1IP, MGP, STEAP4, CLEC10A, PRCP, NEDD1, GAREM2, ENAH, PHEX, ARHGAP29, CDC50B, F10, RASSF8, SNX31, C1S, GIMAP6, ARHGEF10L, FOXD2, C7, MAP3K20, HSD11B2, VSTM4, GABRR2, MECOM, COL21A1, SIX1, CD59, CD34, PBXIP1, PALLD, MRGPRF, LMNTD1, OSBPL11, CEMIP, KLHDC7A, DTNA, BARD1, BMP5, DCN, GMPR, TFDP2, ANGPT2, AHNAK, WLS, ITPRIP, LPIN1, OGFRL1, CHDH, LRP4, FNDC3B, MRAP, NDNF, STAG1, STAT3, SOCS4, IGF1R, NYNRIN, TAB2, IFIH1, APLN, CPZ, S100A4, AGTR1, TGFBI, ANGPTL5, SWAP70, USP53, NEBL, FMOD, WNT6, RFTN2, UPK1B, PCDHB7, TDRD15, FAM167B, RFX4, CRY1, CCN4, MCMBP, TMEM43, CARD6, YAP1, ANXA3, GZMK, TNFRSF10D, FOXD1, LEPR, PROK2, SLC41A1, SLC39A11, SRGAP1, AKR1C1, FOXO1, NFKB1, SP1, BMPR1A, TTC23, FZD7, MFAP4, SFRP2, KDM1B, GJA1, FOXC1, VCL, IL17RB, INMT, RANBP3L, PRKD3, IQCK, TGFB2, ANTXR2, TWSG1, TBX15, HIPK1, SYNC, ITGA6, ADAM33, RSU1, BNC2, CAPN2, HVCN1, NOTCH2, OGN, SYNM, ANXA2, SLC25A30, GLP1R, KLF4, GFAP, PCDH18, CAB39L, CASP7, RBPMS2, FER1L6, MYOCD, ITGBL1, SLPI, TSPAN6, PLSCR4, A2ML1, PARD3, SASH1, PRRX1, STEAP3, IGFBP5, DSP, ZMPSTE24, ACVR1, COL6A2, BMP6, SLC7A1, MSX2, ANTXR1, TRIP10, TBL1X, SCARA3, GEM, CYP39A1, ELL3, TMT1B, EGFLAM, ADH1B, COL1A2, ARHGAP31, MSRB3, SLC22A8, SORBS1, KIAA1958, GAS1, PDE4DIP, RELL1, ACSS3, CALD1, AKR1C2, ECM2, CDC14A, C1R, MPZL2, RGR, THSD4, ITIH2, TOR1AIP1, PERP, EMP3, ALX4, UTRN, TGFBR3, TM4SF18, NHEJ1, SERPIND1, TGFBR2, ITGA10, SNTB1, CYYR1, ZIC3, ID3, ST6GALNAC3, RIGI, CXCL5, TFAP2C, ADAMTS2, ELK1, AEBP1, UNG, FYN, CA2, IGF2, CLEC4D, SIX2, NWD1, GRAMD2B, PLCE1, ASXL2, PECAM1, SLC22A2, TRIM5, UBAP1, MAML2, P2RY2, RDH10, SLC38A2, EMCN, CDA, SLC38A4, RAB29, CFI, SERPINA5, CBX5, SLC26A7, PIRT, PBX3, DPYSL3, MMRN2, PRLR, SCARA5, HADH, KLF6, FAM20A, SLFN11, SPARC, HSPB8, SLC16A4, ZFP36L1, PLN, PPIC, CLU, PHYHD1, RGS9BP, MED1, ADCYAP1R1, WWTR1, SLC39A12, RP2, BEND7, SPECC1L, NCOA1, COL6A3, RIPK4, CRABP1, FBLN1, RASSF9, SLC16A9, BHMT2, TNFRSF12A, TBX18, WDR1, HEG1, PABPC4L, WEE1, AHCYL2, SPR, TCEA3, CCDC160, GNG12, GPC3, INSRR, FMO2, CMTM4, RRAD, CYP1B1, CDC42EP4, SLC6A20, G3BP1, PDLIM5, LPP, PCDHB4, PLPP1, LRIG1, ADGRA3, TENT5B, ECRG4, MAPK4, ESM1, SSC5D, SAMD11, AFF1, ZHX3, RHOQ, MFAP2, MRAS, DCAF12, NFKBIA, LDLRAD3, UGT3A2, LTBP2, EGF, SIK2, ECE1, KCNJ15, DDR2, FGD5, FHL5, S1PR3, GJB2, TEAD2, HEATR5A, TEAD1, NPNT, CYSTM1, FBXO8, SLC6A12, ITPR3, KRT19, CCDC102A, LATS2, ELF1, AGFG2, PRELP, CRB2, MTTP, CD58, TIMP3, HIPK3, PTPN21, SLC43A3, JAM2, TRAM2, CSRP1, HSPB7, ARHGAP42, COL3A1, DSG2, FRZB, GFRA3, DNASE1L3, ARHGEF6, BLOC1S5, MMRN1, AQP4, ITPKB, KCNN3, PSD2, TNFRSF11B, ANGPT1, PAQR5, PGCKA1, RAB9A, SLC5A3, APLNR, PLA1A, DSC3, SEC14L1, SMAD5, PTGDR, SIGLEC1, EZR, EPCIP, LTBP1, ITGB8, SYS1, SLC47A1, TRABD2B, METTL24, TSLP, VIM, SLC7A2, ITGB5, AFAP1L1, WFIKKN2, POLDIP3, ANXA1, TPD52L1, RNF19A, MSX1

Column: ALZ-21-e70025-s002.xlsx-supplementary_table_7-gene_id
Genes (145): GGT7, CES4A, YPEL4, NOVA1, ATP6V0A1, MECR, RPH3A, GAD1, SFPQ, MRPS9, SPON2, TAF1D, SPRED3, PPEF1, SST, VAX1, PENK, RTN4IP1, IFT27, ZNF23, MATCAP1, PKMYT1, PNOC, IGSF8, RNFT2, GPHN, ATP5F1D, AZIN2, ASPHD1, C15orf61, GSTA4, PCYOX1L, ZNF215, ALKBH6, VIL1, DHRS11, HSPBP1, KLC1, TM7SF2, TRIM67, DTNB, ATF7IP2, ATOH7, RPS6KL1, ADCK1, NRXN3, CNPY2, NAT16, CCDC102B, DLX1, AMY2B, TUBGCP2, DCTN1, CORT, SNRNP40, PDCD6, REX1BD, GTF2H5, PARL, XPA, SRMS, MRPS25, PAQR6, LRRC39, ITPA, KREMEN2, CRH, CCDC136, CHLSN, CCDC188, LOC730098, ELFN1, GRIPAP1, HR, RBM45, MAP1LC3A, MARCHF4, CPSF3, CIRBP, VGF, VIP, P2RX2, RNF34, TRAPPC2L, GRIK1, BAIAP2L2, MED12L, TARBP1, FHIP1B, ANAPC4, TTC14, ST6GAL2, PAAF1, ATR, YLPM1, TNNI3K, BHLHE22, SPEF1, CHCHD7, NMU, NOXA1, FGF22, SMIM10L2A, MADCAM1, PPOX, CFAP46, TZMP1, PRMT8, ST8SIA2, DRC5, YJEFN3, GARNL3, RNMT, RGS11, COQ4, KCNF1, TSR2, SMIM10L1, CDK5RAP1, CFAP410, SH3GLB2, NME7, TMEM178A, LETMD1, NDUFV1, EDF1, NDUFA10, TAC1, MTCL3, TMSB4X, GSS, ADAT2, DMAC1, ZSCAN1, MDP1, PLCH2, ABCA5, SPATA2L, DUSP4, PDIA2, ADCYAP1, ELP2, VPS33B, VWC2, LUC7L2

Column: ALZ-21-e70025-s002.xlsx-supplementary_table_7-gene_symbol
Genes (143): PRMT8, PENK, GPHN, NOXA1, DHRS11, P2RX2, DLX1, YPEL4, ZNF215, VPS33B, TNNI3K, ALKBH6, CNPY2, AZIN2, GARNL3, MADCAM1, SPEF1, SST, AMY2B, KCNF1, CORT, CIRBP, PAAF1, ATF7IP2, NDUFA10, MRPS25, LRRC39, MED12L, YJEFN3, GSS, NDUFV1, HR, TZMP1, RPS6KL1, HSPBP1, ATP5F1D, PLCH2, SMIM10L1, TMEM178A, PPOX, ZSCAN1, MRPS9, LETMD1, VIL1, ATP6V0A1, CES4A, TRAPPC2L, BAIAP2L2, PARL, MDP1, NME7, ST8SIA2, TAC1, MTCL3, CCDC136, CCDC188, EDF1, SH3GLB2, PCYOX1L, CCDC102B, CHLSN, PKMYT1, TUBGCP2, RNFT2, GAD1, DMAC1, DCTN1, RNF34, SPATA2L, DTNB, XPA, PNOC, RGS11, ZNF23, TARBP1, RBM45, TAF1D, NMU, SNRNP40, IGSF8, VAX1, ADAT2, CPSF3, NOVA1, MAP1LC3A, GRIK1, YLPM1, TMSB4X, ADCYAP1, CFAP46, TM7SF2, VWC2, ATR, FHIP1B, CRH, ANAPC4, VIP, SRMS, TRIM67, RNMT, RTN4IP1, ABCA5, SPRED3, KREMEN2, NRXN3, KLC1, LUC7L2, ASPHD1, PDIA2, ELP2, PAQR6, ADCK1, SFPQ, RPH3A, GGT7, BHLHE22, ELFN1, ITPA, CHCHD7, GSTA4, GTF2H5, COQ4, CDK5RAP1, TSR2, MECR, ATOH7, C15orf61, DUSP4, MATCAP1, VGF, ST6GAL2, DRC5, REX1BD, GRIPAP1, PDCD6, FGF22, NAT16, PPEF1, CFAP410, SMIM10L2A, TTC14, SPON2, IFT27

Column: ALZ-21-e70025-s002.xlsx-supplementary_table_8-gene_id
Genes (557): CNPY2, CSRP1, VGF, DSP, GABRR2, WFIKKN2, HIPK1, DPYSL3, G3BP1, SLC39A12, RPS6KL1, TNFRSF10D, FNDC3B, SNTB1, SIK2, NOXA1, MMRN2, CDK2, USP53, GMPR, REX1BD, BMPR1A, OGFRL1, CAPN2, FRZB, C15orf61, F10, DNASE1L3, RAB29, CLU, LEPR, ANGPTL5, ZMPSTE24, XPA, YJEFN3, ATF7IP2, ITPKB, PENK, CYP1B1, GIMAP6, MED12L, P2RY2, MRGPRF, TNFRSF11B, MARCO, WWTR1, CHLSN, RGR, ARHGAP42, S100A4, GSTA4, FAM20A, CALD1, GSS, MED1, COL1A2, CDC14A, ELFN1, SLPI, ATR, ADCK1, NHEJ1, NEDD1, SNRNP40, SLC16A4, ADAT2, SNX31, RASSF9, YAP1, ARHGAP31, LRP4, ALX4, GFAP, CCDC102B, MSRB3, EZR, CEMIP, INSRR, ANGPT2, IGSF8, ANAPC4, GLP1R, SPEF1, HSPBP1, UGT3A2, ZSCAN1, CCDC160, OGN, PAQR5, DCN, PDCD6, SLC39A11, DUSP4, MAP1LC3A, ELP2, PLA1A, TMT1B, CYSTM1, SEC14L1, KREMEN2, SLC5A3, GPC3, PNOC, WDR1, FANCE, VAX1, ACVR1, NCOA1, TSLP, NMU, EGFLAM, ITGB8, AEBP1, GEM, WLS, SH3GLB2, PHYHD1, GJB2, TRIM5, EMP3, TDRD15, DHRS11, TRIM67, PTGDR, P2RX2, SERPINA5, VCL, TMEM178A, TIMP3, RNFT2, NPNT, CHDH, ABCA5, TBL1X, FZD7, SPR, STEAP3, PAAF1, COL6A3, ECRG4, MTTP, ARHGEF6, PCDH18, OSBPL11, TAC1, TGFBI, WNT6, DCTN1, IFT27, TGFBR3, ATP5F1D, CAB39L, HEG1, LRRC39, ITGB5, UBAP1, COL3A1, ANXA1, TBX15, CCDC102A, VIL1, ITGA10, SLC7A1, ASXL2, SPECC1L, CD109, COL21A1, SCARA5, SLC16A12, MSX1, CFAP46, ARHGEF10L, ZFP36L1, STEAP4, KRT19, MSX2, HVCN1, ADAMTS2, RBPMS2, SMAD1, MMRN1, ADAM12, PLCE1, FGF22, CA2, ID3, PGR, TGFBR2, SMO, CIRBP, RANBP3L, MECOM, MAML2, ASPHD1, CDK5RAP1, BEND7, KANK2, NDUFA10, TEAD1, ANGPT1, HEATR5A, HIPK3, PDIA2, DDR2, TRIP10, CDC50B, MGP, PGCKA1, UPK1B, PCYOX1L, PIRT, WEE1, BHMT2, SOCS4, EGF, ANO6, NOVA1, INMT, SLC38A2, ANTXR2, MRAP, TAB2, ADCYAP1, NYNRIN, GRIK1, PLCH2, VIP, BARD1, ELL3, TM4SF18, MCMBP, CPSF3, THSD4, AZIN2, PBX3, FMOD, CCDC136, AFAP1L1, FGD5, TNNI3K, TENT5B, YLPM1, ADCYAP1R1, VIM, ATOH7, SLC25A30, DMAC1, DDIT4L, RFTN2, FOXD2, MARCHF4, GRAMD2B, RFX4, CBX5, LDLRAD3, HR, TGFB2, AQP4, TEAD2, CYYR1, PPOX, ANXA2, POGLUT3, SYNM, ITGBL1, LUC7L2, PRKD3, FMO2, GAD1, ZHX3, S1PR3, ST6GAL2, RRAD, TTC23, NWD1, LOC730098, FHL5, YPEL4, PRRX1, PPIC, ECE1, DCAF1, SMIM10L2A, DTNA, KLHDC7A, EPCIP, SFRP2, IFIH1, PLN, SAMD11, NDUFV1, KLC1, CDA, PARL, TCEA3, CRY1, SMAD5, SERPIND1, MECR, PCDHB7, PECAM1, HADH, ANXA3, LATS2, NFKB1, FBLN1, ELF1, CD59, NAT16, BMP6, MAP3K20, RPH3A, SLC22A2, VWC2, ST8SIA2, SRGAP1, SLC7A2, SLC47A1, TJP2, AKR1C1, EMCN, C1S, PKMYT1, SCARA3, TPD52L1, PRCP, ST6GALNAC3, SLC6A12, PDE4DIP, HSPB8, ESM1, PERP, ATP6V0A1, MATCAP1, SPATA2L, KLF4, CXCL5, BLOC1S5, NME7, RELL1, ZNF215, RIGI, SRMS, RHOQ, KIAA1958, RNF34, TRAM2, PELI2, ADGRA3, ZNF23, PROK2, IGF2, PPP1CC, SLFN11, IGF1R, AGFG2, TBX18, CD34, PAQR6, MADCAM1, LPIN1, SWAP70, PCDHB4, COQ4, CASP7, CD58, GTF2H5, AFF1, CRH, MTCL3, MRPS9, LETMD1, ITPR3, GAREM2, RNMT, SIGLEC1, MYOCD, ITPA, LTBP2, CLEC10A, FOXC1, FAM167B, SIX1, CCDC188, RNF19A, ARHGAP29, CFAP410, SASH1, GAS1, IQCK, SFPQ, VPS33B, MRAS, SSC5D, KCNF1, CRB2, SMIM10L1, CYP39A1, PARD3, CMTM4, TFAP2C, TSR2, LTBP1, RSU1, DRC5, MFAP2, TAF1D, SLC16A9, SYNC, PSD2, ITIH2, GBP2, ACSS3, NOTCH2, TWSG1, SIX2, TTC14, SPARC, IL17RB, TRAPPC2L, STAT3, LRIG1, FER1L6, PABPC4L, GNG12, ITGA6, LAMC1, SLC26A7, ENAH, EDF1, ELK1, KCNJ15, SLC6A20, PRELP, PRLR, TMSB4X, TMEM43, AMY2B, GZMK, POLDIP3, AKR1C2, NDNF, PDLIM5, SPON2, CFI, RDH10, KDM1B, SLC22A8, RP2, DTNB, OLFML2A, ADH1B, PPEF1, CRABP1, DCAF12, CHCHD7, HSD11B2, COL6A2, METTL24, IGFBP5, TNFRSF12A, GJA1, RBM45, AHNAK, FOXD1, CPZ, PALLD, TM7SF2, UNG, FBXO8, STAG1, SYS1, RGS9BP, CARD6, PTPN21, PRMT8, GARNL3, NRXN3, CPQ, MRPS25, CLEC4D, DSG2, VSTM4, FOXC2, CCN4, TFDP2, FYN, ITPRIP, C1R, ADAM33, SPRED3, KCNN3, JAM2, PBXIP1, TARBP1, GGT7, MDP1, HYAL2, MFAP4, BHLHE22, LPP, KLF6, HSPB7, FOXO1, CES4A, TSPAN6, GRIPAP1, BAIAP2L2, SLC43A3, SORBS1, RGS11, CDC42EP4, BMP5, CORT, TUBGCP2, ALKBH6, NFKBIA, APLNR, SLC13A4, GFRA3, TZMP1, TOR1AIP1, GPHN, ZIC3, A2ML1, LMNTD1, GMNC, SST, AGTR1, DLX1, SLC38A4, APLN, RIPK4, C7, ECM2, PTTG1IP, NEBL, FHIP1B, AHCYL2, RAB9A, MAPK4, MPZL2, SP1, BNC2, SLC41A1, TRABD2B, PLSCR4, DSC3, UTRN, PLPP1, RTN4IP1, CALCOCO2, SLC4A11, PHEX, HTRA3, ANTXR1, RASSF8

Column: ALZ-21-e70025-s002.xlsx-supplementary_table_8-gene_symbol
Genes (555): YLPM1, FRZB, CMTM4, C7, FHIP1B, TJP2, ST6GAL2, SAMD11, FBLN1, ITGA10, WLS, DCN, RHOQ, SLC43A3, CEMIP, DCAF1, IGFBP5, TPD52L1, ATF7IP2, SASH1, SLC4A11, PCDHB7, TDRD15, RSU1, SPEF1, DPYSL3, SLC38A4, HIPK1, MECOM, SIGLEC1, LAMC1, SERPINA5, CDK5RAP1, BHMT2, TRIM5, PTTG1IP, ZNF23, S100A4, SLC22A8, CD58, TIMP3, GSTA4, SLC7A2, TRAPPC2L, OGFRL1, GAS1, PENK, DTNB, TAF1D, CA2, KLC1, PELI2, ADCYAP1R1, TEAD2, FER1L6, RP2, ITGB5, MATCAP1, GPC3, KCNN3, NOVA1, TNFRSF12A, ST6GALNAC3, SNTB1, PPIC, ARHGAP42, ZMPSTE24, CLEC10A, STAG1, ITPRIP, DLX1, MSRB3, CRB2, HADH, MTTP, WNT6, TAC1, WWTR1, GMPR, CLEC4D, PBX3, SIX2, PECAM1, CASP7, ANGPT2, SERPIND1, GJB2, MSX1, CFAP410, PARL, NCOA1, MGP, MED1, TM4SF18, DUSP4, XPA, HEG1, SRMS, LMNTD1, SST, GABRR2, STEAP3, DTNA, HEATR5A, PAQR6, FYN, TCEA3, BMPR1A, TFAP2C, TBX18, S1PR3, CRH, EMP3, ATOH7, NDUFA10, NFKBIA, PRRX1, TEAD1, FHL5, MMRN1, FBXO8, PALLD, CFI, RELL1, SSC5D, IFT27, RFTN2, RTN4IP1, INSRR, MRGPRF, DRC5, LETMD1, WFIKKN2, KCNF1, TGFB2, SYNM, SCARA3, FOXC1, RASSF8, GFAP, ANO6, TFDP2, CHCHD7, BAIAP2L2, TSLP, COL6A3, SLC39A12, SLC16A9, GNG12, SMAD1, RASSF9, POLDIP3, CAPN2, SPRED3, GARNL3, NYNRIN, PDCD6, CCN4, ANGPTL5, ADCK1, IGSF8, PARD3, DMAC1, TBX15, NHEJ1, KDM1B, SP1, PAQR5, MDP1, PIRT, ALKBH6, ELF1, MMRN2, AFF1, VIL1, TNFRSF10D, ELK1, ITGB8, SPON2, SYS1, KLF4, ATR, LATS2, ITGA6, CDC14A, POGLUT3, CALCOCO2, PDIA2, SLC26A7, KIAA1958, CCDC136, RBPMS2, MAP1LC3A, ADCYAP1, CCDC102A, ZIC3, SMAD5, SH3GLB2, METTL24, SPARC, SMO, SLC16A4, SFRP2, NDUFV1, BNC2, BLOC1S5, CLU, MARCO, NDNF, EDF1, DCAF12, KREMEN2, TRABD2B, ABCA5, TOR1AIP1, TSPAN6, SLC16A12, LEPR, RBM45, YPEL4, PLCE1, VIP, VGF, MADCAM1, KLHDC7A, ANTXR1, G3BP1, GZMK, ANXA3, PDE4DIP, CD34, PAAF1, RAB29, FAM167B, TTC14, SPATA2L, P2RY2, CPSF3, FOXD2, ACVR1, PCDHB4, GAD1, ITIH2, PHEX, CRY1, ALX4, PNOC, DHRS11, NEDD1, BHLHE22, SLC38A2, TGFBR3, MAPK4, FOXD1, HSPB8, PRKD3, SMIM10L1, CYYR1, PPP1CC, ARHGAP29, LPIN1, APLNR, ADAT2, VAX1, SORBS1, RNMT, CAB39L, MFAP2, ITGBL1, AMY2B, PGCKA1, RAB9A, CYSTM1, HSPBP1, PPEF1, PRMT8, CYP39A1, FOXO1, TRIM67, PDLIM5, HYAL2, PRCP, HIPK3, GAREM2, LTBP2, CCDC160, GGT7, GRAMD2B, FZD7, LTBP1, STEAP4, NPNT, TNFRSF11B, MCMBP, ESM1, SLC47A1, CXCL5, ST8SIA2, NME7, EZR, SIX1, CORT, TM7SF2, IL17RB, ECM2, ADGRA3, PSD2, SCARA5, FGF22, KLF6, C15orf61, RNFT2, YJEFN3, GBP2, ACSS3, CD109, RNF19A, RIGI, SMIM10L2A, ANXA2, EMCN, ATP6V0A1, CDC50B, UPK1B, SNRNP40, SYNC, MFAP4, MAML2, RFX4, GRIK1, PTPN21, OGN, DCTN1, DSC3, CCDC188, VSTM4, VWC2, CHDH, FMO2, LPP, NOTCH2, TTC23, TMSB4X, AEBP1, TARBP1, PGR, BMP6, NOXA1, MRAS, ARHGEF10L, CDC42EP4, TBL1X, TAB2, CDK2, ADH1B, CD59, YAP1, NWD1, FGD5, UNG, RPH3A, ANGPT1, LRIG1, WEE1, OSBPL11, ARHGEF6, TRAM2, RPS6KL1, RGS9BP, SLC5A3, FANCE, ECE1, SPR, GIMAP6, FNDC3B, UBAP1, NFKB1, CES4A, A2ML1, HVCN1, ELFN1, TMEM43, TGFBR2, PLA1A, CPZ, SLC6A20, MRPS25, ID3, SLC6A12, DNASE1L3, RRAD, NRXN3, AGFG2, AHCYL2, RIPK4, CFAP46, PBXIP1, HSPB7, APLN, GSS, BARD1, RGS11, FOXC2, COQ4, ADAM33, UTRN, CARD6, ASXL2, P2RX2, SFPQ, SLC41A1, SNX31, CDA, MAP3K20, F10, MRPS9, PLN, GLP1R, TNNI3K, UGT3A2, IQCK, VPS33B, CCDC102B, ITPR3, PERP, PRELP, BMP5, SLC25A30, LUC7L2, PROK2, CBX5, ANAPC4, TZMP1, GRIPAP1, COL3A1, EGF, SIK2, COL21A1, PLPP1, AHNAK, USP53, MSX2, TMT1B, CIRBP, DSG2, TRIP10, COL1A2, GJA1, AFAP1L1, EGFLAM, NMU, CPQ, PHYHD1, TUBGCP2, AQP4, WDR1, MYOCD, RGR, AKR1C1, LRRC39, IGF1R, ANTXR2, ZNF215, RANBP3L, IGF2, KCNJ15, SLC7A1, ENAH, SLC13A4, VCL, DDIT4L, AZIN2, SRGAP1, SWAP70, JAM2, CALD1, IFIH1, NAT16, C1R, ITPKB, SLC39A11, INMT, ELL3, SLFN11, TGFBI, CYP1B1, COL6A2, RNF34, SEC14L1, SLPI, SPECC1L, LDLRAD3, MTCL3, ELP2, ANXA1, GMNC, STAT3, MED12L, HR, CHLSN, PCYOX1L, PCDH18, EPCIP, ITPA, SOCS4, ATP5F1D, TWSG1, TENT5B, AGTR1, C1S, DSP, GEM, PTGDR, VIM, CNPY2, MRAP, DDR2, TMEM178A, AKR1C2, BEND7, ZSCAN1, MECR, NEBL, ZHX3, HSD11B2, OLFML2A, MPZL2, PPOX, ZFP36L1, FAM20A, ADAM12, GFRA3, ADAMTS2, GPHN, HTRA3, RDH10, THSD4, PLSCR4, ARHGAP31, GTF2H5, TSR2, FMOD, CRABP1, LRP4, ASPHD1, PKMYT1, ECRG4, REX1BD, SLC22A2, PRLR, KRT19, CSRP1, PABPC4L, KANK2, PLCH2

Column: ALZ-21-e70025-s002.xlsx-supplementary_table_11-gene_id; ALZ-21-e70025-s002.xlsx-supplementary_table_11-gene_symbol
Genes (151): TNS1, CDK2AP1, SAMD1, CXCR4, CHST6, SZRD1, DENND2A, ZNF592, PADI2, SLCO3A1, KIF1C, LLGL1, AQP6, PROB1, CCN4, CLMN, HEXIM1, INPPL1, TBX3, ZNF853, MT1F, SLC4A11, DDX39A, DDIT4, FANCE, APLN, PREX1, CDK18, MCM7, NDE1, EFHD1, EMP3, ARHGEF40, CCDC102A, PHYHD1, KIF5B, PRX, MTMR10, SWAP70, ZNF704, SYDE1, MID1IP1, KANK2, PRKX, SMIM3, HOMER3, RHOG, MVB12B, TMT1B, PHLPP1, WSCD1, MFGE8, SASH1, ESAM, AHNAK, VAT1, CASC3, APOD, FOXO4, NAGLU, JUP, CRTAP, ARAP1, NES, POLDIP3, CHRAC1, ARRDC2, LDLRAD3, CRB2, TLN1, MAPKAPK2, SAMD4A, NFKBIA, SLC25A18, MTSS2, ITGA10, EBF4, ARHGEF37, SLC6A9, MRGPRF, PDGFRB, FGD5, TMCC2, GPER1, ECE1, NXN, ITPKB, CSRP1, PLXNB1, NFATC2, SOX10, TMPRSS5, PLEKHM2, TIMELESS, PLEKHB1, HSPA2, TRIP10, NRIP2, ITPRIP, CMTM3, TEAD2, S100A4, DOCK1, MAFF, PHGDH, LTF, HSPB2, NACC2, CAVIN1, SLCO4A1, ANKRD40, DDIT4L, PRELP, WWTR1, INPP5D, KIF13B, TCEA3, TNS3, ERBIN, GAREM2, MRAS, QDPR, ZBTB7B, GFAP, GLI1, ADAM33, DLL4, SLC43A3, CARHSP1, ISYNA1, ARHGAP17, MINDY1, EZR, ADAMTS2, MAP4K4, COL27A1, CLIP2, MICALL1, PHF19, FYCO1, IQGAP1, SALL2, KIF5A, KCNJ10, SLC6A12, RIPOR3, HMBOX1, ANLN, LDLRAP1, SMTN, CUEDC1

Column: ALZ-21-e70025-s002.xlsx-supplementary_table_12-gene_id; ALZ-21-e70025-s002.xlsx-supplementary_table_12-gene_symbol
Genes (35): ADAMTSL1, SCG3, EID2B, OVOL2, FREM3, SELE, VGF, LGMN, MRPL30, ZNF441, PNMA5, MAS1, IL36R, SVOP, HOPX, RIMS1, ELP2, NOL4, CRH, PMS2, FRMPD2, NRXN3, DCLK3, TNFRSF11A, ZBBX, ST6GAL2, TMEM107, CDH9, RNF150, MEIS3, ZDHHC23, AGBL4, ATF7IP2, LY6K, MCHR2

Column: ALZ-21-e70025-s002.xlsx-supplementary_table_13-gene_id; ALZ-21-e70025-s002.xlsx-supplementary_table_13-gene_symbol
Genes (186): PHLPP1, TNS1, PRKX, ARAP1, FREM3, AHNAK, SLC4A11, WSCD1, ZBBX, CDK18, ERBIN, LDLRAP1, MTMR10, CLIP2, CRTAP, MFGE8, IL36R, SLC43A3, LDLRAD3, GAREM2, CRH, TNFRSF11A, RIPOR3, NRIP2, NRXN3, DLL4, INPP5D, TLN1, CUEDC1, TMCC2, PRX, ANLN, SLCO4A1, MEIS3, ZDHHC23, ZNF704, RIMS1, HOPX, SAMD1, APOD, DCLK3, MCM7, MCHR2, TEAD2, APLN, ARHGAP17, FGD5, FOXO4, SMIM3, SCG3, FRMPD2, ITPKB, CDK2AP1, PLEKHM2, ITPRIP, NAGLU, CLMN, ISYNA1, MT1F, DDIT4, ESAM, EID2B, EZR, ARRDC2, TBX3, HOMER3, ZNF592, CARHSP1, MAPKAPK2, LLGL1, ZBTB7B, SAMD4A, EBF4, MRGPRF, SALL2, MICALL1, JUP, ZNF853, RHOG, MAP4K4, MAFF, RNF150, CDH9, FANCE, WWTR1, TMEM107, CASC3, SYDE1, MTSS2, AQP6, KIF5A, PRELP, SVOP, MRAS, AGBL4, ELP2, KIF1C, ATF7IP2, HEXIM1, KIF5B, TRIP10, PLEKHB1, COL27A1, NDE1, ANKRD40, SLCO3A1, ECE1, TNS3, PHGDH, KCNJ10, HMBOX1, MID1IP1, GLI1, DOCK1, DDIT4L, PNMA5, ARHGEF37, DENND2A, CXCR4, NOL4, NXN, PHF19, CMTM3, TMPRSS5, CHST6, MINDY1, LTF, KIF13B, PROB1, DDX39A, NES, GPER1, SOX10, PMS2, ADAMTSL1, VGF, QDPR, MVB12B, GFAP, CAVIN1, INPPL1, NACC2, SLC6A9, ADAMTS2, IQGAP1, SWAP70, PHYHD1, KANK2, TIMELESS, TCEA3, PADI2, NFATC2, CSRP1, SELE, ST6GAL2, ADAM33, LY6K, ITGA10, HSPB2, SLC6A12, EMP3, SASH1, MRPL30, CRB2, OVOL2, POLDIP3, NFKBIA, CHRAC1, EFHD1, ARHGEF40, TMT1B, ZNF441, SZRD1, MAS1, PDGFRB, SMTN, VAT1, PLXNB1, HSPA2, CCDC102A, S100A4, SLC25A18, CCN4, FYCO1, PREX1, LGMN

Column: ALZ-21-e70025-s002.xlsx-supplementary_table_14-gene_id; ALZ-21-e70025-s002.xlsx-supplementary_table_14-gene_symbol
Genes (44): SLC43A3, FANCE, ADAMTS2, NFKBIA, SASH1, EZR, S100A4, TEAD2, WWTR1, CCN4, SWAP70, KANK2, ECE1, NRXN3, EMP3, FGD5, ST6GAL2, CRB2, ATF7IP2, PHYHD1, CCDC102A, MRAS, ELP2, AHNAK, CRH, SLC6A12, POLDIP3, SLC4A11, PRELP, APLN, CSRP1, ITGA10, VGF, ADAM33, ITPKB, LDLRAD3, GAREM2, MRGPRF, TRIP10, GFAP, TCEA3, DDIT4L, ITPRIP, TMT1B
